Paper: PMC12777048 (part 2 of 2)
Source: Rummagene, which extracts columns of genes from supplementary tables. Genes are given as human symbols even where the study used another organism, and not in the table's order.

Column: 12967_2025_7454_MOESM6_ESM.xlsx-Sheet_1-E_-3-_2-_3_4-dihydroxyphenyl_-7-hydroxy-benzofuran-4-yl_acrylic_acid
Genes (103): ACE ACLY AKT1 ALDH2 ALK AMPD2 AMPD3 ANPEP ATIC AURKB AXL C3AR1 CAMK2D CAMKK2 CASP1 CASP2 CASP3 CASP6 CASP7 CASP8 CHEK1 CPB2 CPN1 CSNK2A2 DHFR DHODH DKK1 DPEP1 DYRK1A DYRK2 ENPEP ERAP1 ERAP2 F3 F7 FOLH1 FYN GART GRIK1 GRIK2 GRIK5 HAO2 HCAR2 HDAC10 HDAC2 HDAC3 HDAC6 HDAC8 HMGCR HSPA1A HSPA8 ICAM1 ITGA2B ITGAL ITGAV ITGB1 ITGB2 ITGB3 ITGB5 KDM3A KDM4C KDM4D LAP3 LCK LRP6 MAP3K8 MAPK8 MET MME MMP1 MMP8 NEK2 NEK6 NEU3 NEU4 NR4A1 NUAK1 PADI1 PADI2 PADI3 PADI4 PCNA PIK3CA PIM1 PIM2 PKN1 PLK1 PTGDR2 PTGES PTK2 PYGM RPS6KA3 SCN10A SELE SELL SELP SIRT1 THRA THRB TMPRSS15 TYMS VCP YARS1

Column: 12967_2025_7454_MOESM6_ESM.xlsx-Sheet_1-tanshinone_Ⅵ
Genes (105): ACE ACHE ADK ADORA1 ADORA2A ADORA3 AKR1B1 AKR1B10 AKR1C2 AKR1C3 ALPL AMPD1 AMPD2 AMPD3 CA1 CA2 CCNA1 CCNA2 CCR9 CDC25A CDC25B CDC25C CDK2 CES1 CES2 CPA1 CREBBP CTSA CTSL CTSV CYP19A1 DHODH DUSP1 ECE1 EDNRA EDNRB EGFR FBP1 FLT1 FNTA FNTB FOLH1 GAPDH GRIN1 HAO2 HCAR2 IDO1 IGFBP3 IKBKB ITGA4 ITGB1 JAK3 JUN KDM4E KDR LDHA LDHB LTA4H MALT1 MAOA MAOB MAP2K1 MAP3K7 MAPK8 MCL1 METAP1 METAP2 MME MMP13 MMP3 OGA OPRD1 OPRM1 P2RX3 PDE7A PFKFB3 PIN1 PPARA PPARD PPARG PRKCA PTGDR2 PTGER4 PTPN1 PTPN11 PTPN6 PTPRC PTPRF PYGL PYGM SAE1 SCN9A SLC29A1 SLC5A1 SLC5A2 SLC5A4 STAT3 STS TDP2 THRA THRB TLR9 TOP1 UBA2 UPP1

Column: 12967_2025_7454_MOESM6_ESM.xlsx-Sheet_1-salvianolic_acid_g
Genes (101): ACE AKR1B1 AKR1C3 AMPD2 AMPD3 ANPEP BCL2A1 BRAF CA12 CA7 CAMKK2 CASP1 CASP3 CASP6 CASP7 CASP8 CDC25B CHEK1 CPB2 CSNK2A1 CSNK2A2 CTSA DHFR DHODH ECE1 EGFR EGLN1 ENPEP EP300 ERN1 FYN GRIA2 GRIK1 GRIK2 GRIK3 GRK6 GSK3B HCAR2 HMGCR IGF1R IGFBP3 IGFBP5 INSR ITGA2B ITGA4 ITGAV ITGB1 ITGB3 ITGB5 KDM3A KDM4A KDM4C KDM4D LAP3 LCK LTA4H MAPK8 MCL1 MET MKNK2 MME MMP1 MMP13 MMP14 MMP16 MMP2 MMP8 MMP9 NEU3 NEU4 NOX4 NR4A1 P2RX3 PADI1 PADI2 PADI3 PADI4 PARP1 PIK3CA PIK3CG PIM1 PNP PTGDR2 PYGL PYGM RPS6KA3 SELE SELL SELP SLC22A12 SLC6A3 THRA THRB TNNI3K TOP1 TTR TYMS TYR UBA1 VCP WEE1

Column: 12967_2025_7454_MOESM6_ESM.xlsx-Sheet_1-isoimperatorin
Genes (117): ABCC4 ABL1 ADORA2A ADORA2B AKR1C1 AKR1C3 ALOX15 ALOX5 ATM BACE1 BLK BRD4 CA1 CA12 CA13 CA14 CA3 CA4 CA5A CA5B CA6 CA7 CA9 CASP3 CASP7 CBR1 CCNB1 CCR9 CD38 CDK1 CDK7 CFD CHEK2 CLK4 CSF1R CSNK1D CYP11B1 CYP11B2 CYP1A1 CYP1A2 CYP1B1 CYP2B6 CYP2D6 DAPK3 DNMT3A DRD4 EP300 EPHX1 ERBB4 FBP1 FLT3 GPBAR1 GRM4 GSTA2 HCK HIPK4 HMGCR HMOX1 HPGD HPGDS HRH3 HSD11B1 HTR2C ICAM1 JAK1 JAK2 JAK3 KAT2B KCNA3 KCNA5 KIT LIMK1 MAOA MAOB MAPK10 MAPK14 METAP2 MTNR1A MTNR1B MTOR MYLK2 NFE2L2 NOX4 NTRK1 OPRK1 P2RX7 PARP1 PARP2 PDE10A PDE4B PDE7A PDE8B PHKG2 PIK3CA PIK3CB PIK3CD PIK3CG PIP4K2C PRKCZ PTGES RET RPS6KA4 RPS6KB1 SBK1 SCN9A SELE SIGMAR1 SLC22A1 SLC22A12 SLC22A2 SLC22A5 SLC22A6 SLC22A8 SLC2A9 SRD5A1 TNKS2 WNT3A

Column: 12967_2025_7454_MOESM6_ESM.xlsx-Sheet_1-manool
Genes (106): ABHD6 ACHE AKR1B10 APH1A APH1B AR ATP12A BCHE CASR CCR1 CDC25A CDC25B CHRM1 CHRM2 CHRM3 CHRM4 CHRM5 CNR2 CYP17A1 CYP19A1 CYP2C19 CYP2C9 CYP3A4 CYP51A1 EGFR EIF2AK1 EPHX2 ESR1 ESR2 FDFT1 GCGR GRM2 GRM5 HMGCR HRH3 HSD11B1 HSD17B2 ICMT IL6ST JAK1 JAK2 JAK3 KCNA3 KCNA5 KCNH2 KDR LYPLA1 LYPLA2 MAPK8 MCHR1 MTNR1A MTNR1B NCSTN NOS1 NPC1L1 NPY2R NPY5R NR1H3 NR1I2 NR1I3 NR3C2 OPRK1 OPRL1 OPRM1 OXTR PABPC1 PDE10A PDE2A PER2 PGGT1B PIK3CA PIK3CG PIM1 POLB PRKCA PRKCB PRKCD PRKCE PRKCG PRKCQ PSEN1 PSEN2 PSENEN PTGS1 PTPN1 PTPN22 RASGRP1 RORA RPS6KA5 SAE1 SHBG SLC10A2 SLC6A2 SLC6A4 SLC6A9 SQLE SRC SREBF2 STS TACR1 THRA TRPA1 TRPM8 TRPV1 UBA2 UGT2B7

Column: 12967_2025_7454_MOESM6_ESM.xlsx-Sheet_1-dihydrotanshinoneⅠ
Genes (104): ACHE ACVRL1 ADAM17 ADORA1 ADORA2A ADORA2B ADORA3 AGPAT2 AKR1B1 ALDH1A1 ALDH2 ALDH3A1 ALK ALOX15 ALPL BRAF BTK CA12 CA9 CASP3 CASP7 CCNB1 CCNB2 CCNB3 CCNC CCNE1 CCNE2 CDC25B CDK1 CDK2 CDK5 CDK5R1 CDK8 CES1 CES2 CHRM1 CHRM2 CHRM3 CHRM4 CHRM5 CXCR2 CYP19A1 DRD4 DUSP1 EGFR ELANE EP300 ERBB2 ESR2 F10 FAAH GABRA1 GABRA2 GABRA3 GABRA5 GABRA6 GABRB2 GABRB3 GABRG2 GCK GPR39 GRK2 GRM1 GRM5 GSK3B HRH3 HTR1A HTR2B HTR2C HTR3A HTR5A HTR6 HTR7 IDO1 KAT2A KAT2B KDM4E KDR MALT1 MAPK10 MAPK8 MAPK9 MIF NAAA PARP1 PLAUR PLEC PREP PTPN1 PTPN11 PTPN6 PTPRC QPCT SIRT2 SRC STAT3 TDP2 TGM2 TLR9 TNKS TNKS2 TNNI3K TOP2A TSPO

Column: 12967_2025_7454_MOESM6_ESM.xlsx-Sheet_1-miltirone_Ⅱ
Genes (102): ABAT ABCC1 ACE ACE2 AGTR2 AKR1A1 AKR1B1 AKR1C1 AKR1C2 AKR1C3 ALOX5 AMPD3 AR CA1 CA2 CASP1 CMA1 CPA1 CREBBP CTSA CXCL8 CYP19A1 ECE1 EDNRA EDNRB EP300 EPHX2 FOLH1 GPR35 GRK2 GRM4 GSR HSF1 HSPA1A ICAM1 ITGA1 ITGA2 ITGA4 ITGA5 ITGAL ITGAV ITGB1 ITGB2 ITGB3 ITGB7 KDM4C KDM4D KDM4E KDM5A KDM5B KDM6B KMO MAP3K8 MAPK1 MAPK8 MDM2 MKNK1 MKNK2 MME MMP12 MMP13 MMP2 MMP3 MMP8 MMP9 NR1H4 NR1I2 NR3C1 NR4A1 NTSR1 OXER1 PDE7A PDE9A PDF PIK3CA PIK3CB PIK3CD PIM1 PIN1 PPARG PPP1CA PPP5C PTGDR PTGDR2 PTGER1 PTGER2 PTGER4 PTGES PTGS2 PTPN11 PTPN22 PYGL SHBG SLC22A12 SLC5A1 TBXA2R TBXAS1 THRA THRB TLR9 TRPA1 TTR

Column: 12967_2025_7454_MOESM6_ESM.xlsx-Sheet_1-Dehydrotanshinone_II_A
Genes (111): ACHE ADORA1 ADORA2A ADORA2B ADORA3 ADRA1A AGTR1 AKR1B1 ALOX5 APH1A APH1B AR AURKA BCHE BDKRB2 BRD2 BRD3 BRD4 BRS3 C5AR1 CACNA1C CDC25B CDC25C CDK2 CDK5 CDK5R1 CES1 CES2 CHRM1 CHRM3 CHRM4 CHRM5 CTSK CTSS CYP11B1 CYP11B2 CYP19A1 EED EGFR EIF4H EPHX1 EPHX2 ESR1 ESR2 EZH2 FADS1 FLT1 GABRA5 GABRB3 GABRG2 GCGR GLP1R GSK3B HCRTR1 HCRTR2 HSD11B1 HTR2A HTR2B HTR2C IDH1 IGF1R IMPDH2 KCNA5 KDR KIF11 KIT MAOA MAOB MAPK14 MCL1 MTNR1A MTNR1B NCSTN NPY5R NQO2 NR4A1 P2RX7 PABPC1 PARP1 PDE10A PDE4B PDE5A PDE7A PFKFB3 PGR PIM1 PIM2 PIM3 PREP PRF1 PRKCG PSEN1 PSEN2 PSENEN PTGER2 PTGER3 PTGES PTPN11 PTPN6 PTPRC RBBP4 RBBP7 SCN9A SLC27A1 SLC6A3 SLC6A4 SUZ12 TACR1 TERT TLR9 TNKS2

Column: 12967_2025_7454_MOESM6_ESM.xlsx-Sheet_1-sclareol
Genes (136): ABCC9 ACP5 AKR1C3 AKT1 APH1A APH1B AR ATP6V0D2 BCL2 BCL2L1 BGLAP BIRC5 C5AR1 CA1 CA2 CA6 CASP3 CASP9 CCN1 CCNB1 CCNB2 CCNB3 CCND1 CCR1 CCR5 CDK1 CDKN1A CDKN2A CETP CHRM1 CNR2 CTSK CYP11B1 CYP11B2 CYP17A1 CYP19A1 DCSTAMP DRD2 DRD4 EGFR EPHX2 ERCC1 ESR1 ESR2 F2R FDFT1 FOS FTH1 GABBR1 GABBR2 GCGR GPX4 GSK3B HMOX1 HSD11B1 HSD17B2 ICMT IDO1 IL6ST JAK1 JAK2 JAK3 JUN KCNA3 KCNA5 KCNH2 KDR LIPE LRRK2 LTA4H MAOA MAOB MAP3K11 MAP3K14 MAP3K5 MAPK1 MAPK14 MAPK3 MAPK8 MMP1 MMP3 MMP9 MTNR1A MTNR1B NCSTN NFATC1 NPY5R NR1H3 NR3C2 OPRD1 OPRK1 OPRM1 PABPC1 PARP1 PDE10A PDE2A PER2 PGGT1B PIM1 PIM3 POLB PRKCA PRKCB PRKCD PRKCE PRKCG PRKCQ PRMT3 PSEN1 PSEN2 PSENEN PTGS1 PYGL RASGRP1 RUNX2 S1PR1 SCN9A SHBG SLC10A2 SLC40A1 SLC6A4 SNAI1 SPP1 SRD5A1 ST6GAL1 TACR1 TACR2 TFRC TNFSF11 TRPA1 TRPV1 TRPV3 TTL TYK2 TYMS UGT2B7

Column: 12967_2025_7454_MOESM6_ESM.xlsx-Sheet_1-2-isopropyl-8-methylphenanthrene-3_4-dione
Genes (102): ACHE ACVRL1 ADAM17 ADORA1 ADORA2A ADORA2B ADORA3 AKR1B1 BCHE CA12 CA9 CASP3 CASP7 CCNC CCNE1 CDC25A CDC25B CDK2 CDK5 CDK5R1 CDK8 CES1 CES2 CHRM1 CHRM2 CHRM3 CHRM4 CHRM5 CHUK CLK4 CRHR1 CSF1R CXCR2 DUSP1 EGFR ERBB2 FGFR1 FLT1 FLT3 GABRA1 GABRA2 GABRA3 GABRA4 GABRA5 GABRA6 GABRB2 GABRB3 GABRG2 GCK GPR39 GRK2 GRM1 GRM4 GRM5 HRH3 HSD11B1 HTR1A HTR2B HTR2C HTR3A HTR5A HTR7 ICAM1 IDO1 KCNH2 KDR MAOA MAOB MAPK14 MAPK8 MMP1 MMP2 MMP9 NAAA NPY5R NTRK1 PARP2 PDE10A PFKFB3 PHOSPHO1 PIK3CA PIK3CB PREP PRF1 PTPN1 PTPN11 PTPN22 PTPN6 PTPRC PTPRF RET SELE SIRT2 TGFBR1 TGM2 TNKS TNKS2 TOP1 TRPM8 TSPO VCAM1 VCP

Column: 12967_2025_7454_MOESM6_ESM.xlsx-Sheet_1-microstegiol
Genes (111): ABCB1 ADORA1 ADORA2A ADORA2B ADORA3 ADRA1B ADRA2A ADRA2B ADRA2C AKR1B1 APH1A APH1B AR AURKA AURKB C5AR1 CASR CCNA1 CCNA2 CCNB1 CCNB2 CCNB3 CCNE1 CCNE2 CDC25A CDK1 CDK2 CDK5 CES1 CES2 CHRM2 CHRM3 CHRM4 CLK4 CSNK1G1 CYP17A1 CYP2C9 CYP3A4 EGFR EIF2AK1 FKBP1A FLT3 FLT4 FNTA FNTB GCGR GRM5 GSK3A GSK3B HCRTR1 HCRTR2 HRH3 HSD11B1 HSD17B2 IDO1 IGF1R JAK1 JAK2 JAK3 KCNA5 KDR KIF11 LIPE MAPK14 MAPKAPK2 MCL1 MDM2 MGLL MTNR1A MTNR1B NCSTN NPY2R NPY5R NQO2 NR1I3 NR3C2 NR4A1 NTRK1 OPRD1 OPRK1 OPRM1 P2RX7 PABPC1 PAK1 PAK4 PARP1 PDE10A PER2 PGGT1B PGR PIK3CA PIK3CB PIM1 PIM2 PLA2G7 PSEN1 PSEN2 PSENEN PTGER1 PTK2B SCN9A SLC10A2 SLC6A2 SLC6A3 SRC SYK TACR1 TOP1 TTR TYK2 UGT2B7

Column: 12967_2025_7454_MOESM6_ESM.xlsx-Sheet_1-neocryptotanshinone_ii
Genes (105): ABAT ACE ACHE AGTR2 AKR1A1 AKR1B1 AKR1B10 AKR1C1 AKR1C2 AKR1C3 AMPD3 APH1A APH1B BCHE BCL2 CA1 CA12 CA2 CA9 CCR2 CCR9 CDC25A CDC25B CES1 CES2 CHRM1 CTSL CTSV CXCL8 DHODH DUSP1 ECE1 EDNRA EPRS1 FABP1 FABP3 FABP4 FABP5 FDFT1 HAO1 HCAR2 HPGD HSD11B1 HSP90AA1 IDO1 KDM4C KDM4E KDM5B KDM6B LDHA LTB4R MALT1 MAPK8 MCL1 MDM2 MIF MME MMP13 MMP2 MMP3 MMP8 MMP9 NCSTN NR4A1 PDE10A PDPK1 PPARA PPARG PPP1CA PSEN1 PSEN2 PSENEN PTGDR PTGDR2 PTGER1 PTGER2 PTGER3 PTGER4 PTGES2 PTGFR PTGIR PTGS1 PTGS2 PTPN1 PTPN11 PTPN22 PTPN6 PTPRC PTPRF PTPRG RBP4 RPA1 SLC22A12 SLC22A6 SRD5A1 SRD5A2 STAT3 TBXAS1 TDP2 THRA THRB TOP1 TOP2A TTR UGT2B7

Column: 12967_2025_7454_MOESM6_ESM.xlsx-Sheet_1-dan-shexinkum_d
Genes (111): ABCC9 ADORA1 ADORA2A ADORA3 ALPL AMPD3 APH1A APH1B AR AURKA AVPR1A BDKRB1 BRD2 BRD3 BRD4 CASP3 CASP7 CCNA1 CCNA2 CCND1 CCNE1 CCNE2 CDK1 CDK2 CDK4 CDK5 CDK5R1 CDK9 CFD CHRM1 CHRNA7 CNR1 CNR2 CRHR1 CTSK CTSS CX3CR1 CXCR2 DRD2 DYRK1A EGFR ELANE F10 F11 F2 FAAH FAP FKBP1A FNTA GABRA5 GPR139 GRIA2 GRIN1 GRIN2A GRM5 GSK3A GSK3B HMGCR HSD11B1 HSP90AB1 HTR1A HTR2A HTR6 IDO1 JAK1 JAK2 KCNK3 KIF11 LRRK2 MAP2K1 MAP3K5 MAPK10 MAPK14 MAPK8 MERTK MET METAP1 MTNR1A MTNR1B NCSTN NTRK1 P2RX3 P2RX7 PARP1 PDE10A PDE2A PDE4A PDE4D PDE7A PGGT1B PIK3CB PIK3CD PIM1 PIM2 PIN1 PLAT PREP PRKCA PRKCB PRKCD PRSS1 PRSS3 PSEN1 PSEN2 PSENEN PTGS2 PYGL RASGRP3 SORD SYK TUBB1

Column: 12967_2025_7454_MOESM6_ESM.xlsx-Sheet_1-Miltirone
Genes (111): ABCG2 ACHE ADAM17 ADORA1 ADORA2A ADORA3 ADRA2A AKR1B1 AKR1C3 AR BCHE CA1 CA12 CA7 CA9 CASP3 CASP7 CDC25A CDC25B CES1 CES2 CHRM1 CHRM2 CHRM3 CHRNA1 CHRNA3 CHRNA4 CHRNA7 CHRNB1 CHRNB2 CHRND CHRNG CNR1 CNR2 CRHR1 CTSB CTSH CTSK CTSL CTSS CYP17A1 CYP2C19 DUSP1 EGFR EPHX1 EPHX2 ERBB2 F13A1 FAAH GABRA5 GABRB3 GABRG2 GCK GPR55 GRM1 GRM2 GRM4 GRM5 GSK3A GSK3B HRH3 HRH4 HSD11B1 HSP90AA1 HTR2A HTR2C IDO1 KDM4E KDR LIPE MALT1 MAOB MC4R MCHR1 MMP13 MMP8 MTNR1A MTNR1B NPY5R NQO1 NQO2 NR3C1 NR3C2 NTRK1 PBRM1 PDE4B PDE7A PDGFRA PDGFRB PFKFB3 PGR PHOSPHO1 PIK3CA PTPN1 PTPN11 PTPN22 PTPN6 PTPRC PTPRF RAF1 SMARCA4 SOD1 STAT3 TGM2 TNKS TNKS2 TNNC1 TNNI3 TNNT2 TOP1 TRPM8

Column: 12967_2025_7454_MOESM6_ESM.xlsx-Sheet_1-1_2_5_6-tetrahydrotanshinone
Genes (104): ACHE ACVRL1 ADAM17 ADORA1 ADORA2A ADORA3 AKR1B1 ALDH1A1 ALDH2 ALK ALOX15 AURKA BTK CA1 CA12 CA14 CA7 CA9 CASP3 CASP7 CCNE1 CDC25B CDK2 CDK4 CES1 CES2 CHRM1 CHRM2 CHRM3 CHRNA4 CHRNB2 CNR1 CNR2 CRHR1 CTSK CYP1A2 DRD4 DUSP1 EGFR ELANE ERBB2 FGFR1 FGFR3 FLT1 FLT3 FLT4 GABRA1 GABRA2 GABRA3 GABRA5 GABRB2 GABRB3 GABRG2 GCK GRK2 GRM1 GRM5 HDAC1 HDAC6 HRH3 HSD11B1 HTR1A HTR2A HTR2B HTR2C HTR3A HTR5A HTR6 HTR7 IDH1 IDO1 INSR JAK1 JAK2 JAK3 KDM4E KDR MALT1 MAPK14 MAPK8 MET NAAA NTRK1 PBRM1 PDE10A PDE5A PIK3CA PIK3CB PTPN11 PTPN6 PTPRC RAF1 SMARCA4 SRC STAT3 TDP2 TGM2 TLR4 TLR9 TNKS TNKS2 TOP1 TOP2A VCP

Column: 12967_2025_7454_MOESM6_ESM.xlsx-Sheet_1-dihydrotanshinlactone
Genes (107): ADAM17 ADORA2A AKR1C3 ALK ALOX5 APP BCHE CASP3 CASP7 CCNA1 CCNA2 CCNB1 CCNB2 CCNB3 CDC7 CDK1 CDK2 CES1 CES2 CHRM1 CHRM2 CHRM3 CHUK CREBBP CRHR1 CYP2A6 CYP2C9 DYRK1B EGFR EIF2AK2 ELANE EP300 ERBB2 F2R FGFR1 FLT1 GABRA1 GABRA2 GABRA3 GABRA5 GABRB2 GABRB3 GABRG2 GCK GPR39 GRM1 GRM2 GRM4 GRM5 GSK3B HCAR2 HDAC1 HDAC6 HRH3 HSD11B1 HTR6 KCNJ3 KCNJ5 KCNJ6 KDR MAPK14 MAPK8 MAPKAPK2 MAPT MC4R MCHR1 METAP1 MMP13 MMP8 MPI NPY5R NQO1 NQO2 NR1H2 NR1H3 NR1H4 NR3C1 NTRK1 NUDT1 P2RX7 PARP1 PBRM1 PDE10A PDE4A PDE4B PDE5A PDE7A PDGFRB PFKFB3 PGR PHOSPHO1 PIK3CA PIK3CB RAF1 RET SMARCA4 SMO SNCA SRC TLR9 TMIGD3 TNKS TNKS2 TOP2A TRPM8 TSPO VCP

Column: 12967_2025_7454_MOESM6_ESM.xlsx-Sheet_1-przewalskin_a
Genes (109): ABL1 ADAM17 ADORA1 ADORA2B ADORA3 ADRA1A ADRA1B ADRA1D ALDH3A1 ALOX12 ALOX5 ANPEP APH1A APH1B APP AR AURKA AVPR1A BACE1 BRAF BRD4 BRPF1 CAPN1 CCKAR CCKBR CCNA2 CCNB1 CCNB2 CCNB3 CDK1 CDK2 CDK5 CDK5R1 CELA1 CFD CHRM1 CNR1 CTSB CTSK CTSL CTSS CXCR2 DYRK1A DYRK1B EGFR ELANE ENPP2 EPHX2 FAP FPR1 GRM1 GUSB HCRTR1 HCRTR2 JAK1 JAK2 JAK3 KDM1A KIF11 LIPG MAOA MAOB MAPK8 MET MMP1 MMP13 MMP3 MMP7 MMP8 MMP9 MTNR1A MTOR NAT1 NCSTN NPY5R NR3C1 OXTR PARP1 PDE1C PDE5A PDE9A PFKFB3 PGR PIK3CA PIK3CB PIK3CD PIK3CG PLA2G7 PLEC PLK1 PPIA PREP PSEN1 PSEN2 PSENEN PTGES PTGS1 PTGS2 RORC SLC29A1 SMARCA2 SOAT1 SOAT2 SRC STS SUMO1 SYK TBXAS1 TERT

Column: 12967_2025_7454_MOESM6_ESM.xlsx-Sheet_1-Methylenetanshinquinone
Genes (333): ABCB1 ACHE ADORA1 ADORA2A ADORA2B ADORA3 ADRA1A AKR1B1 ALOX5 ANGPTL7 ANKLE1 ANLN ANPEP AR ARHGAP11A ARHGEF39 ARL2BP ASPM AURKA AURKB BAD BCHE BCL2L1 BCL2L11 BDKRB2 BIRC5 BRIP1 BRS3 BST2 BUB1 BUB1B C3AR1 CA1 CA12 CA2 CA9 CACNA1C CALCA CASP1 CASP3 CASR CCL2 CCNA2 CCNB1 CD180 CD300LF CD68 CD8A CDC20 CDC25B CDC25C CDC45 CDCA2 CDCA3 CDCA5 CDCA8 CDK1 CDK2 CDKN3 CENPE CENPF CENPM CENPT CENPW CEP55 CES1 CES2 CFAP44 CHAF1B CHRDL1 CIP2A CKAP2 CKAP2L CKS2 CLDN5 CMPK2 COL1A1 CREBBP CRYL1 CTSK CTSS CX3CR1 CXCL10 CXCR2 CYCS CYP11B1 CYP11B2 CYP19A1 CYP2C19 CYS1 DCX DEPDC1 DHX58 DIAPH3 DLGAP5 DNASE1L3 DRD2 DRD3 DTX3L DUSP18 DYRK1A E2F8 ECT2 EED EGFL6 EGFR EIF2AK2 EIF4H EME1 EPHB4 EPHX1 EPSTI1 ERCC6L ESCO2 ESPL1 ESR2 EXO1 EZH2 FAAH FADS1 FAM111A FANCD2 FBLN2 FBXO39 FBXW10 FCGR3A FCRL2 FNTA FNTB FOLR2 FOXM1 GABRA5 GABRB2 GAS2L3 GBP2 GBP4 GBP5 GBP7 GDF3 GINS1 GNAQ GPNMB GRM5 GSK3B GSTO1 HCRTR1 HCRTR2 HERC6 HLF HMMR HRH3 HRH4 HSD11B1 HTR6 IDH1 IER2 IFI35 IFI44 IFI44L IFIT1 IFIT2 IFIT3 IGF1R IGF2 IGF2R IL18 IL1A IL1B IL33 IL6 IMPDH2 IRF7 IRGM ISG15 KCNA3 KCNA5 KDR KIF11 KIF18B KIF20A KIF23 KIF2C KIF4A KIFC1 KLRK1 KNL1 KNSTRN KNTC1 LGALS3BP LGALS9 LIG1 LILRB3 LIMS1 LIPE LONRF2 LY6E MAOA MAOB MAPK14 MCL1 MCM10 MCM3 MCM5 MELK MKI67 MMS22L MOB3B MS4A6E MS4A7 MTNR1A MTNR1B MX1 MX2 MXD4 MYBL2 MYRF NAT1 NCAPH NDC80 NEK2 NFATC4 NLRP3 NPPA NPPB NQO2 NR4A1 NRCAM NSD3 NUF2 NXPH1 OAS2 OASL OLFML3 P2RX7 P2RY6 PABPC1 PARP1 PARP14 PARPBP PBK PCLAF PDE10A PDE5A PER3 PGR PHIP PIM1 PIM2 PIM3 PIMREG PIRT PLEC PLK1 PLK4 PML PPP3CA PRC1 PREP PRF1 PSCA PTGS2 PTK2B PTPN11 PTPN6 PTPRC PTTG1 PYCARD RAB11FIP1 RAB6B RACGAP1 RAD51 RAD54L RBBP4 RBBP7 RIGI RMI2 RNF213 RRM2 RSAD2 RTP4 SACK1D SAMD9 SCAMP5 SCN5A SCN9A SERPINB8 SGO1 SGO2 SHCBP1 SHROOM1 SIGLEC1 SIRT2 SKA1 SLC27A1 SLC6A3 SLC6A4 SP110 SPAG5 SPC24 SPC25 SPP1 STAT1 STAT2 STK35 SUZ12 TACR1 TCEAL7 TCF19 TERT TK1 TLR9 TMPRSS2 TNF TNKS2 TOP2A TPX2 TRAIP TREM2 TRIM21 TRIP13 TROAP TSPO TTK UBA7 UBD UBE2C UBE2L6 UHRF1 USP18 WNT4 XAF1 ZBP1 ZNFX1

Column: 12967_2025_7454_MOESM6_ESM.xlsx-Sheet_1-miltipolone
Genes (104): ADAM17 ALK ALOX12 ALOX15 BACE1 BRAF CA1 CA13 CA2 CA3 CA9 CBR1 CCNA2 CCNB1 CCNB2 CCNB3 CCNE1 CCNE2 CDK1 CDK2 CDK5 CDK5R1 CHRM2 CHRM3 CHRM4 CHRM5 CLK1 CLK2 CLK3 CLK4 COMT CPB1 CYP11B1 CYP17A1 DCTPP1 DRD2 DRD4 DUT DYRK1A DYRK1B EIF2AK1 ESR1 ESR2 F2RL3 FAAH FGFR1 FNTA FNTB GSK3B HDAC6 HMOX1 HSD11B1 ICMT IGF1R IKBKB ITK JAK1 JAK2 JAK3 KIF11 KIT LRRK2 MAP2K2 MAPK1 MAPK3 MAPK8 MDM2 MET MME MMP1 MMP13 MMP14 MMP2 MMP3 MMP7 MMP8 MMP9 MT-CO2 MTNR1A MTNR1B NR1H2 P2RX3 P2RX7 PDE10A PDF PGGT1B PIK3CA PIK3CG PTGES PTGS1 PTK2 QRFPR SLC10A2 SLC22A12 SLC5A2 SLC6A3 ST6GAL1 TBXA2R TK2 TNF TNKS TNKS2 TRPV1 TYK2

Column: 12967_2025_7454_MOESM6_ESM.xlsx-Sheet_1-luteolin
Genes (314): ABCB1 ABCC1 ABCC2 ABCC4 ABCG2 ACE ACHE ACTA2 ADORA1 ADORA2A AGER AHR AKR1A1 AKR1B1 AKR1B10 AKR1C1 AKR1C2 AKR1C3 AKR1C4 AKT1 ALK ALOX12 ALOX15 ALOX5 AMY1A APP AR ARG1 ASNS ATF6 ATG5 ATP7B AURKB AVPR2 AXL BACE1 BAX BCL2 BCL2L1 BECN1 BID BIRC2 CA1 CA12 CA13 CA14 CA2 CA3 CA4 CA5A CA6 CA7 CA9 CAMK2B CASP1 CASP3 CASP7 CASP8 CASP9 CAT CCL17 CCL2 CCL3 CCL5 CCN5 CCNA2 CCNB1 CCNB2 CCNB3 CCND1 CD38 CD40 CD40LG CD74 CDH1 CDH2 CDH5 CDK1 CDK2 CDK5 CDK5R1 CDK6 CDKN1A CDKN1B CDKN2C CES1 CFTR CHUK CLDN1 CSF2 CSNK2A1 CTNNB1 CXCL10 CXCL12 CXCL8 CXCL9 CXCR1 CYP17A1 CYP19A1 CYP1A1 CYP1A2 CYP1B1 CYP2C19 CYP2C9 CYP2E1 CYP3A4 CYP3A5 DAPK1 DDIT3 DENND1A DERL3 DHRS11 DNAJB9 DRAM1 DRD4 EGF EGFR EGR1 EIF2S1 ERN1 ESR1 ESR2 ESRRA F11R F2 FAS FASN FBP1 FGF2 FLT3 FOS FOSB FOXO3 GADD45B GCLC GCLM GFAP GLO1 GPR35 GPT GPX1 GRK6 GSDMD GSK3B GSR GSTA1 GSTT2 H2AX HBEGF HIF1A HMGB1 HMOX1 HSD17B1 HSD17B2 HSD17B7 HSPA5 ICAM1 IFNB1 IFNG IGF1R IL10 IL12B IL13 IL17A IL1B IL27 IL3 IL31 IL31RA IL33 IL4 IL5 IL6 INSR IRF3 JAK1 JUN JUNB JUND KDM4E KDR KEAP1 LEF1 LRRK2 LSS LTA MAOA MAP1LC3B MAP3K7 MAPK1 MAPK10 MAPK3 MAPK8 MAPK9 MCL1 MDM2 MET MMP1 MMP12 MMP13 MMP2 MMP3 MMP7 MMP9 MPO MYD88 MYLK NEK2 NEK6 NFAT5 NFE2 NFE2L2 NFKB1 NFKBIA NFKBIB NLRP3 NOS2 NOS3 NOX4 NQO1 NR1D1 NSDHL NUAK1 OCLN P2RX4 PARP1 PDGFB PFKFB3 PIK3R1 PIM1 PKM PKN1 PLA2G1B PLG PLK1 POU5F1 PPARG PRKAA1 PRKCA PRKN PSCA PTEN PTGS2 PTK2 PTPRS PYCARD PYGL RAD54L RELA RIPK1 SELE SELP SESN2 SFN SLC16A1 SLC22A2 SLC22A6 SLC22A8 SLC2A1 SLC2A3 SLC2A4 SLC5A1 SLCO1B1 SLCO1B3 SNAI1 SNAI2 SOD1 SOD2 SOX2 SRC SREBF1 STAR STAT3 SYK TBK1 TCF7 TERT TGFB1 TGFBI TICAM1 TJP1 TLR4 TM7SF2 TNF TNFAIP3 TNFRSF10B TNFRSF1A TNFSF10 TNKS TNKS2 TOP1 TOX3 TP53 TP53I3 TP63 TP73 TSLP TTR TXN TXNRD1 TYR UGT1A1 UGT1A3 UGT1A9 VAV3 VCAM1 VEGFA VIM VWF WNT3 XBP1 XDH XIAP XRCC6

Column: 12967_2025_7454_MOESM6_ESM.xlsx-Sheet_1-sugiol
Genes (109): ACHE ADCY10 ALOX15 ALOX5 APH1A APH1B AR AURKA BACE2 CA12 CASR CDK4 CFTR CPB1 CTSD CYP19A1 CYP24A1 CYP27A1 CYP2D6 DRD2 ELAVL1 EP300 ERBB2 ESR1 ESR2 ESRRA ESRRB F10 GABRA1 GABRA2 GABRA3 GABRA5 GABRB3 GABRG2 GCGR GPER1 HCRTR2 HDAC10 HDAC2 HDAC4 HNF4A HRH4 HSD11B1 HSD11B2 HSD17B1 HSD17B2 HSD17B3 HTR2B JAK1 JAK2 JAK3 KAT2B KCNA5 KCNMA1 KDR LIMK2 LIPE LRRK2 MAOA MAOB MAPT MC4R MYLK NCSTN NOS2 NPY5R NR1H2 NR1H3 NR3C1 NR3C2 NR4A1 OPRD1 OPRK1 OPRM1 P2RX7 PDE10A PDE2A PGR PIK3CA PIK3R1 PLA2G2A PLA2G5 PLA2G7 POLA1 PRKCZ PSEN1 PSEN2 PSENEN PTGER1 PTGS1 PTGS2 RARB RIPK2 RXRA RXRB RXRG SAE1 SCN2A SCN5A SHBG SLC6A4 SRC STS TBXA2R TLR9 TNNC1 TNNI3 TNNT2 TSPO

Column: 12967_2025_7454_MOESM6_ESM.xlsx-Sheet_1-C09092
Genes (106): ACHE ADCY10 ADORA3 ADRA2A ADRA2B ADRA2C ADRB3 ALK ALOX12 ALOX15 ALOX5 AR ASAH1 BRS3 CDK2 CETP CHRM1 CHRM2 CHRM3 CNR1 CNR2 CPT1A CRHR1 CYP19A1 CYP24A1 EP300 ESR1 ESR2 ESRRA ESRRB FNTA FNTB FYN GABBR1 GABBR2 GABRA1 GABRB2 GABRG2 GCK GPBAR1 GPER1 GPR18 GPR55 HCRTR2 HDAC6 HNF4A HRH1 HRH4 HSD17B1 HSD17B2 HTR1A HTR1B HTR2B HTR6 IGF1R KAT2B KCNMA1 KDR LTB4R MAP2 MC4R NOS1 NOS3 NR1H2 NR1H3 NR1I3 NR3C1 OPRD1 OPRK1 OPRM1 P2RY1 PARP1 PGR PIM2 POLA1 POLB PRKCD PRKCQ PTGS2 QRFPR RARB RIPK1 RXRA RXRG SAE1 SCN2A SCN5A SHBG SIGMAR1 SIRT2 SLC22A2 SLC6A2 SLC6A3 SLC6A4 SLC6A9 SRC STS TACR2 TNNC1 TNNI3 TNNT2 TRPV1 TTR TYMS TYR UQCRB

Column: 12967_2025_7454_MOESM6_ESM.xlsx-Sheet_1-1-methyl-8_9-dihydro-7H-naphtho_5_6-g_benzofuran-6_10_11-trione
Genes (117): ACHE ADORA1 ADORA2A ADORA2B ADORA3 ADRA1A ADRA1D AKR1B1 ALOX5 AOC3 APH1A APH1B AR ASIC3 BCHE BRS3 CCKBR CCNB1 CCNB2 CCNB3 CCND1 CCND2 CCND3 CCR1 CCR2 CCR4 CDC25A CDC25B CDC25C CDK1 CDK4 CDK5 CDK5R1 CES1 CES2 CTSB CTSD CTSK CTSL CTSS CXCR2 CYP11B1 CYP11B2 CYP19A1 DHODH DYRK1A EDNRA EED EGFR ELANE EPHX1 ERBB2 ESR1 ESR2 EZH2 FADS1 FLT1 GABRA5 GABRB3 GABRG2 GLP1R GRK2 GRM5 HCRTR2 HMOX1 HRH3 HRH4 HSD11B1 IMPDH2 KDR LIPE MAOA MAOB MAPK10 MAPK14 MAPK8 MAPKAPK2 MCL1 MMP1 MMP2 MMP9 MPI MTNR1A MTNR1B NAAA NAT1 NCSTN NOS1 NOS2 NOS3 NQO2 NR3C2 NR4A1 OXTR P2RX7 PABPC1 PGR PPOX PREP PRF1 PRKDC PSEN1 PSEN2 PSENEN PTGS2 PTPN11 PTPN6 PTPRC RBBP4 RBBP7 RPS6KA3 SCN9A SLC6A3 SUZ12 TERT TLR4 TNKS2

Column: 12967_2025_7454_MOESM6_ESM.xlsx-Sheet_1-NSC_122421
Genes (107): ACHE ADAMTS5 ADCY10 ADORA2A ALK ALOX15 ALOX5 APH1A APH1B AR ATM ATR BACE2 BRS3 CA12 CASR CCR1 CDK4 CFTR CHEK1 CNR1 CNR2 CPT1A CXCR3 CYP19A1 CYP24A1 CYP27A1 CYP2D6 ELAVL1 ERBB2 ESR1 ESR2 ESRRA ESRRB GABRA1 GABRA2 GABRA3 GABRA5 GABRB2 GABRB3 GABRG2 GCGR GPBAR1 GPER1 GRM1 HCRTR1 HCRTR2 HDAC10 HDAC2 HDAC4 HDAC6 HNF4A HSD11B1 HSD17B1 HSD17B2 HTR2B KAT2B KCNA3 KCNA5 KCNMA1 KDR LDLR LRRK2 MAOA MAOB MC4R MTOR MYLK NCSTN NOS2 NOX4 NR1H2 NR1H3 NR3C1 NR3C2 OPRD1 P2RX7 P2RY1 PARP1 PDE10A PDE2A PGR PLA2G2A PLA2G5 POLA1 PRKCQ PRKCZ PRKDC PSEN1 PSEN2 PSENEN PTGER1 PTGES PTGS1 PTGS2 QRFPR RIPK2 SAE1 SCN2A SHBG SLC6A4 SRC STS TBXA2R TSPO UQCRB VDR

Column: 12967_2025_7454_MOESM6_ESM.xlsx-Sheet_1-4-methylenemiltirone
Genes (102): ACHE ADAM17 ADORA1 ADORA2A ADORA3 AKR1B1 AKR1C3 ALK ALOX15 APP BAZ2B BCHE CA1 CA12 CA7 CA9 CASP3 CASP7 CDC25A CDC25B CES1 CES2 CHRM1 CHRM2 CHRM3 CNR1 CNR2 CRHR1 CTSB CTSK CTSL EGFR EIF2AK2 ERBB2 F2R FAAH FGFR1 FLT1 FLT3 FLT4 GABRA1 GABRA2 GABRA3 GABRA5 GABRB2 GABRB3 GABRG2 GCK GRM1 GRM4 GRM5 HRH3 HSD11B1 INSR JAK1 JAK2 JAK3 KDM4E KDR LIPE MALT1 MAOB MAPK10 MAPK14 MAPT MET MMP13 MMP8 MTNR1A MTNR1B NAAA NPY5R NR1H2 NR1H3 NTRK1 P2RX7 PBRM1 PDE4A PDGFRB PFKFB3 PGR PIK3CA PIK3CB PLA2G2A PRF1 PTPN1 PTPN22 PTPRC RAF1 RET SMARCA4 SNCA SRC STAT3 TDP2 TLR9 TNKS TNKS2 TOP1 TRPM8 TSPO VCP

Column: 12967_2025_7454_MOESM6_ESM.xlsx-Sheet_1-5_6-dihydroxy-7-isopropyl-1_1-dimethyl-2_3-dihydrophenanthren-4-one
Genes (106): ABCG2 ACHE ADAMTS5 ADORA1 ADORA2A ALOX12 ALOX15 ALOX5 ALPL AR ATM ATR BACE2 CA12 CASR CCNB1 CCNB2 CCNB3 CDK1 CDK2 CDK4 CDK5 CDK5R1 CFTR COMT CPB1 CTSV CXCR1 CXCR2 CYP11B1 CYP19A1 CYP24A1 CYP27A1 EGLN1 ELAVL1 ERBB2 ERN1 ESR1 ESR2 FAAH FADS1 FGFR1 GABRA1 GABRA2 GABRA3 GABRA5 GABRB2 GABRB3 GABRG2 GRIN1 GRIN2B GSK3B HSD17B1 HTR2B HTR3A IDH1 ITK KCNA5 KCNMA1 KDM4A KDM4C KDR LIPE LRRK2 LTA4H MAOA MAOB MC4R MDM2 MMP13 MMP2 MMP9 MPI MTOR MYLK NOS2 NOX4 NQO1 NR1H2 NR1H3 NR3C1 PARP1 PDE10A PDE2A PDE4B PDE7A PIK3CA PLA2G7 PLK1 POLA1 PRKCZ PTK2 RAF1 RET RIPK2 SCN2A SCN5A SHBG STK33 STS TBXAS1 TNKS TNKS2 TRPC3 TRPC6 UQCRB

Column: 12967_2025_7454_MOESM6_ESM.xlsx-Sheet_1-salvilenone_Ⅰ
Genes (101): AKR1B10 AKT1 ALK ALOX12 ALOX15 ALOX5 ANPEP AURKB BRAF CA1 CA12 CA14 CA2 CA7 CA9 CASP3 CDC7 CDK1 CETP CNR2 COMT CSF1R CTSK CYP19A1 DBF4 DRD1 DRD2 DRD3 DRD4 DRD5 DUSP3 EPAS1 EPHX1 EPHX2 ESRRG GSK3B GSTM2 GSTP1 HDAC1 HDAC2 HDAC4 HDAC5 HDAC6 HDAC7 HDAC8 HDAC9 HSD11B1 HSD17B1 HSD17B3 HSP90AB1 HSPA1A IGF1R JAK1 JAK2 KDR KIF11 MAOA MAOB MET MGLL MIF MKNK2 MMP1 MMP12 MMP13 MMP3 MMP7 MMP8 MTNR1A MTNR1B MYLK NEK6 NQO2 NR1D1 NR1H2 NR1H3 NR4A1 OPRD1 OPRK1 OPRM1 PARP1 PIM1 PLA2G2A PLEC PRKCZ PTK2 PTK2B RAF1 RARB RARG RET ROCK2 RXRA RXRG SLC6A4 SRC STS TBXA2R TRPV1 TSPO TTR

Column: 12967_2025_7454_MOESM6_ESM.xlsx-Sheet_1-salviolone
Genes (106): AKR1B10 AKT1 ALDH2 ALOX12 ALOX15 ALOX15B ALPL AR AURKB BCL2 BCL2L1 CA12 CA13 CA14 CA7 CASP3 CCNA1 CCNA2 CCNB1 CCNB2 CCNB3 CCNE1 CCNE2 CDK1 CDK2 CDK5 CDK5R1 CFTR CSF1R CTSK CYP11B1 CYP11B2 CYP17A1 CYP19A1 DAO DHFR DUSP3 DYRK1A EGFR EPAS1 EPHX1 EPHX2 ERN1 ESR1 ESR2 FGFR3 GRK2 GRM1 GRM5 GSK3A GSK3B GSTM2 GSTP1 HDAC2 HDAC4 HDAC8 HSD11B1 HSD17B1 HSPA1A HTR1A HTR1B HTR2B IDE JAK1 JAK2 KIT MCL1 MET MGLL MIF MKNK2 MMP1 MMP2 MMP9 MPI MTNR1B NEK6 NOTUM NR3C2 NR4A1 PANK3 PDGFRA PIM1 PLEC PNP PRKCZ PRKD1 PTGS2 PTK2B PTPN1 PYGL RBP4 RET RNASEH1 ROCK1 ROCK2 SCN9A SHBG TBXAS1 TRPC3 TRPC6 TRPM8 TUBB1 TYMP TYR UQCRB

Column: 12967_2025_7454_MOESM6_ESM.xlsx-Sheet_1-Salvilenone
Genes (110): ABCG2 ACE ADORA1 ADORA2A AKR1C3 ALOX15 APH1A APH1B AR BCHE C5AR1 CACNA1B CCNB1 CCNB2 CCNB3 CCNE1 CCNE2 CCNH CCR1 CDK1 CDK2 CDK7 CETP CHRM1 CHRM2 CHRM3 CHRM4 CHRM5 CNR1 CNR2 CRHR1 CTSB CTSC CTSF CTSH CTSK CTSL CTSS CTSV CYP17A1 CYP19A1 EPHX1 EPHX2 F2 F2R FAP FKBP1A FNTA FNTB GABRA1 GABRA2 GABRA3 GABRA5 GABRA6 GABRB2 GABRB3 GABRG2 GRM1 GRM4 GRM5 GSK3B HCAR2 HCRTR1 HCRTR2 HDAC1 HDAC6 HRH3 HRH4 HSD11B1 HSD17B3 HTR2B KCNA5 KCNH2 MAOA MAP2K1 MAPK14 MC4R MMP13 MPO MTNR1A MTNR1B NCSTN NQO1 NQO2 OPRK1 P2RX7 PABPC1 PARP1 PDE4B PDE7A PIN1 PREP PRSS1 PSEN1 PSEN2 PSENEN PTGS1 PTGS2 S1PR1 S1PR3 SIGMAR1 SIRT2 SLC6A2 SLC6A3 SLC6A9 SRD5A1 TDO2 TNKS2 TRPM8 TSPO
